Source: Rummagene, which extracts columns of genes from supplementary tables. Genes are given as human symbols even where the study used another organism, and not in the table's order.

Genes (47): ARID1B ASXL1 ATM BCOR BCORL1 BRAF CBL CDKN2A CSF3R CUX1 DIS3 DNMT3A ERG ETV6 EZH2 FAT1 FBXW7 FLT3 GATA2 GNAS IDH1 IDH2 IKZF1 IL7R JAK1 JAK3 KDM6A KMT2A KMT2C KMT2D MUC16 NF1 NOTCH1 NRAS PDGFRA PHF6 PTEN PTPN11 RB1 ROBO1 RUNX1 SETD2 SH2B3 STAT5B TET2 TP53 WT1
Column: Table_2.xlsx-Table_S2-Table_S2_Co-occurrences_of_gene_mutations_in_90_adult_T-ALL_patients; Table_1.docx-0-Gene
Caption: Click here for additional data file

Genes (25): AMER1 BLM CARD11 CDKN2B CHEK2 CYP3A4 EP300 ERCC1 FANCE G6PC3 GATA1 IKZF1 KRAS MAD2L2 NHP2 NOTCH1 NTRK3 PRPF8 PRPS1 RPL27 RPS26 SF1 SF3B1 TRAF3 ZBTB7A
Column: Table_9.docx-0-ABL1
Caption: Click here for additional data file

Genes (26): APC BRAF CBLB CEBPA CREBBP DIS3 EPCAM ERCC4 FANCF GATA2 GNAS IL7R MAP2K4 MBD4 NOP10 NPM1 PALB2 PTEN PTPN11 RPL31 RPS27 SH2B3 SLX4 TERT TSR2 ZRSR2
Column: Table_9.docx-0-ANKRD26
Caption: Click here for additional data file

Genes (26): ABCB1 ARID5B BRCA1 CBLC CRLF2 CSF3R DNAH9 ERG ETNK1 FANCG GATA3 GSTM1 JAK1 MAP3K7 MLH1 NOTCH2 NRAS PARN RAD21 RAD51 RPL35A RPS28 SMAD4 SMC1A TET2 UBE2T
Column: Table_9.docx-0-ASXL1
Caption: Click here for additional data file

Genes (26): ABCC3 ATRX BRCA2 CCND1 CSF1R DDX41 DNAJC21 ETV6 FANCI GFI1 GSTP1 JAK2 MDM2 MPL NQO1 PAX5 PDGFRA RAD51C RB1 RPL5 RPS29 SMC3 STAT5A TENT5C TP53 USB1
Column: Table_9.docx-0-ASXL2
Caption: Click here for additional data file

Genes (26): ABL2 BCL2 CALR CD33 CTC1 DHX15 EBF1 EZH2 FANCA FANCL GSKIP HRAS JAK3 MEF2B MSH2 NSD2 PDGFRB PHF6 RPL11 RPS10 RPS7 RUNX1 SRP72 STAT5B TPMT WRAP53
Column: Table_9.docx-0-ATG2B
Caption: Click here for additional data file

Genes (26): ACD BCORL1 CBL CD79B CTLA4 DKC1 EFL1 FANCB FANCM FBXW7 HAX1 ID3 KDM6A MSH6 MTHFR NT5C2 PIGA PIGT RPL15 RPS17 RTEL1 SAMD9 SRSF2 SYK TYK2 XRCC1
Column: Table_9.docx-0-ATM
Caption: Click here for additional data file

Genes (26): AKT2 BRIP1 CDA CDKN1A CUX1 DNMT3A EGFR FANCC FAT1 FLT3 IDH1 KIT KMT2C MYD88 NAF1 NTRK1 PIK3CA PMS2 RPL23 RPS19 SAMD9L SBDS STAG2 TCF3 U2AF1 XRCC2
Column: Table_9.docx-0-BCOR
Caption: Click here for additional data file

Genes (24): AKT3 CACNA1E CDKN2A CEBPE CYP2C19 ELANE EPOR FANCD2 FGFR1 IDH2 KMT2A KMT2D NF1 NF2 NTRK2 POT1 PPM1D RPL26 RPS24 SETBP1 SETD2 STAT3 TINF2 WT1
Column: Table_9.docx-0-BIRC3
Caption: Click here for additional data file

Genes (15): DNMT3A EZH2 FBXW7 FLT3 IDH2 IL7R JAK1 JAK3 NOTCH1 NRAS PHF6 PTEN RUNX1 TP53 WT1
Column: Table_5.xlsx-Table_S5-Table_S5_Univariate_analysis_of_the_effects_of_mutations_in_individual_genes_in_90_adult_T-ALL_patients
Caption: Click here for additional data file

Paper: PMC8908046
